Paper: PMC3248199
Source: Rummagene, which extracts columns of genes from supplementary tables. Genes are given as human symbols even where the study used another organism, and not in the table's order.

Column: oncotarget-02-477.nxml--GENE_SYMBOL
Caption: Finally, two genes that were up-regulated by RNASET2 were also selected for validation: LMCD**1**  List of RNASET2-modulated genes selected on the basis of fold change, GO analysis and biological relevanceMDKMCAMAREGNNMTPLAUDDIT4CPA4RELBJDP2DMKNPTPRHDSELIMCD1
Genes (12): AREG, CPA4, DDIT4, DMKN, DSE, JDP2, MCAM, MDK, NNMT, PLAU, PTPRH, RELB
